Paper: PMC8261294
Source: Rummagene, which extracts columns of genes from supplementary tables. Genes are given as human symbols even where the study used another organism, and not in the table's order.

Column: DataSheet_1.xlsx-Supplementary_Table_2-Unnamed_2
Caption: regulatory features for the fours SNPs using Haploreg (15) and GWAS4D (16) online tools. **Supplementary Table 1**  Click here for additional data file
Genes (17): GABPA, FOS, CEBPB, ZBTB1, PAX1, RAD21, DNMT1, CEBPA, ZBTB7A, THAP1, CHD8, EP300, TBP, CHD2, SETDB1, TAF2, REST

Column: DataSheet_1.xlsx-Supplementary_Table_4-Unnamed_9
Caption: regulatory features for the fours SNPs using Haploreg (15) and GWAS4D (16) online tools. **Supplementary Table 1**  Click here for additional data file
Genes (24): SMARCA4, BRD4, SCRT2, MCM2, RUNX1, CEBPA, EMX1, TET2, RXRG, POLR2A, FOXA2, USF2, NELFE, MYC, H2AZ1, STAT1, RAD21, NR3C1, AR, ESR1, KMT2A, CEBPB, MAX, CTCF
